Paper: PMC5983723
Gene lists read by software from the paper's tables and supplementary files (Rummagene). Names were converted to human gene symbols, whatever the organism studied; row order is not kept.

Column: ijms-19-01308.nxml--Gene_Protein
Caption: tissue expression changes in the IGF/IGFR pathway in chronic liver diseases are summarized in **Table 1**  Serum levels and tissue expression changes in the IGF/IGFR pathway in chronic liver diseasesIGF1TIGF2IGF1RIGFBP1IGFBP2IGFBP3IGFBP4IGFBP5IGFBP7
Genes (10): IGF1, IGFBP7, IGF2, IGFBP4, IGF1R, IGFBP1, IGFBP3, TBXT, IGFBP5, IGFBP2
